Paper: PMC13572827 (part 1 of 2)
Gene lists read by software from the paper's tables and supplementary files (Rummagene). Names were converted to human gene symbols, whatever the organism studied; row order is not kept.

Column: ADVS-9999-e77562-s001.xlsx-up_3sh_vs_3NC_m5C_RIP_seq-Unnamed_7; ADVS-13-e77562-s001.xlsx-up_3sh_vs_3NC_m5C_RIP_seq-Unnamed_7
Genes (978): AASS ABAT ABCA1 ABCB8 ABCC1 ABCC5 ABCD3 ABCF1 ABHD13 ABLIM1 ACAD9 ACBD6 ACSS3 ACTB ADAM19 ADARB1 ADAT3 ADCY10 ADGRG1 ADGRL2 ADGRL3 ADPRS AHNAK AHR AHRR AIFM2 AK5 AK9 AKAP12 AKAP13 AKAP9 AKNA AKR7A2 ALAD ALDH4A1 ALPG ALPP AMBRA1 AMMECR1 AMOT AMOTL1 AMY1A AMY1C ANAPC4 ANGPTL2 ANKH ANKRD23 ANKRD24 ANKRD36C ANKRD52 ANO2 ANO8 ANXA2 ANXA3 ANXA8 ANXA8L1 ANXA9 AP4E1 AP5S1 APLF APOBEC3C APOL1 AR ARF4 ARFGEF3 ARHGAP18 ARHGAP22 ARHGAP23 ARHGAP26 ARHGAP32 ARHGAP8 ARHGDIB ARHGEF18 ARHGEF3 ARHGEF7 ARID4A ARL15 ARRB1 ASCC3 ASPA ASRGL1 ATAD1 ATG9B ATP10D ATP13A2 ATP13A3 ATP2B1 ATP8B1 ATXN7L3B AUTS2 B3GLCT B4GALNT3 BCAR3 BCAS4 BCL7A BEST1 BICD2 BIN1 BIRC5 BLCAP BLOC1S6 BLZF1 BMAL1 BMAL2 BNC2 BRCA2 BRD10 BTBD9 BTF3L4 BTN2A1 BTN3A2 BUB3 C1orf226 C2CD3 C2orf15 C3 C5orf24 C5orf63 C6orf132 C9orf85 CABYR CACNB2 CACNG4 CACNG8 CADM1 CAMKMT CAPN2 CARF CASTOR2 CAVIN4 CBX7 CCDC112 CCDC146 CCDC186 CCDC24 CCDC47 CCDC71L CCDC82 CCIN CCP110 CD58 CDAN1 CDC14A CDC25A CDC42BPA CDC7 CDH8 CDKN1A CDR2 CDX2 CEL CELF2 CENPE CENPI CEP135 CEP85L CEP89 CERK CERT1 CFAP206 CHAMP1 CHCHD3 CHD7 CHD8 CHMP5 CIP2A CLASP2 CLBA1 CLCA2 CLCN7 CLEC16A CLIP1 CLOCK CLPB CLSTN1 CLTC CNOT3 CNTNAP2 CNTNAP3B COL12A1 COL17A1 COL1A1 COL5A1 COL6A1 COL9A2 COQ4 CORO2A CPAMD8 CPD CRACD CRACDL CRAMP1 CRTC1 CSF1R CSMD1 CSRNP1 CST3 CTBP2 CTSF CXorf49 CXorf49B CYP2W1 DAAM1 DAAM2 DCAF10 DCAF7 DCTN5 DDAH1 DEPDC5 DGKZ DHCR24 DHRS12 DHX35 DIAPH3 DIDO1 DIP2C DISP1 DLG2 DMKN DNAAF11 DNAAF5 DNAH14 DNAH8 DNMBP DNMT1 DNMT3B DOCK1 DOCK4 DOCK8 DOP1A DPF3 DPP3 DPP4 DPY19L3 DRC2 DRC7 DSC3 DST DTX3L DYNC2LI1 DYRK4 DZIP1 DZIP3 E2F7 EAF2 EDC3 EEF1E1 EFHD1 EFL1 EID2 EMILIN2 EML6 EMP2 ENO4 ENTREP3 EPB41L2 EPB41L4B EPG5 EPHA2 EPS8 ERAP1 ERAP2 ERBB4 ERCC6L2 ETV3L EXD2 EXD3 EXOC2 EXPH5 EYS F3 FAF1 FAM110C FAM111A FAM114A2 FAM222A FANCC FANCD2 FARP1 FAT1 FBN2 FBXL7 FBXO10 FBXW2 FCGR1A FER FERMT1 FGFR2 FMN1 FNIP2 FOCAD FOXP1 FRAS1 FRMD4B FRMPD2 FRS2 FST FSTL5 FUT4 FXR1 FXYD3 FZD2 GABRP GALNS GALNT3 GATB GBP3 GBX2 GCNT2 GDF6 GFI1 GJA9 GJC1 GLB1L GLI3 GLI4 GLIPR2 GLYCTK GMIP GNAO1 GNB1 GNB4 GNG10 GOLPH3L GOLT1B GORASP1 GOSR2 GP1BA GPAT3 GPATCH2 GPHN GPR107 GPR156 GPRC5B GRB10 GREM2 GRHL2 GSK3B GSTO1 GTF2F1 H1-3 H2AC11 H2BC5 HAND1 HAUS8 HCCS HEATR5A HECTD4 HENMT1 HERC2 HERC5 HERC6 HES2 HIPK2 HIVEP1 HLTF HOXB4 HOXB7 HSDL2 HSPA14 HSPA4L HUNK IAH1 IDE IER3IP1 IFI35 IFIH1 IFIT2 IFIT3 IFNAR1 IFNAR2 IFNK IFT74 IFT88 IGDCC3 IL15RA IL27RA IL36RN IL5RA INSR INTS9 IQCJ-SCHIP1 IRF1 ITGA2 ITGA3 ITIH5 ITM2A ITPR3 ITSN1 ITSN2 JADE1 JADE2 JAK1 JCAD JUN KAT14 KATNIP KCNB2 KCNJ14 KCNN4 KCTD1 KCTD20 KDM4B KDM4C KDM6A KIF18A KIF24 KIF27 KL KLF3 KLF4 KLHL2 KLHL24 KLHL26 KPNA5 KRT13 L1CAM L3MBTL1 LAMC2 LARGE2 LARP1B LATS2 LAYN LCMT2 LCN2 LCOR LDHA LEPR LGALS3BP LMO7 LNX1 LOXL2 LPIN2 LRBA LRCH1 LRGUK LRP1 LRP12 LRP4 LRRC19 LRRC57 LRRFIP1 LSM14A LSM6 LTB4R LYRM7 LYSMD4 MAIP1 MAN1A1 MANSC1 MAP10 MAP1LC3C MAP3K10 MAP3K13 MAP3K3 MAPK8 MARK1 MAU2 MBD2 MBTPS2 MCM10 MCM8 MECR MED13L MED21 MELK METTL14 MFSD11 MGA MGLL MLLT6 MMACHC MNS1 MPC2 MPDZ MPP1 MPP2 MSH3 MSI2 MTAP MTCL1 MTFR2 MTMR12 MTMR2 MXD1 MXRA5 MYCT1 MYL11 MYO5A MYO7A MYOF MYORG MYRIP MYT1L N4BP2L2 NAA15 NAV1 NBEA NBPF10 NBPF12 NBPF20 NCKIPSD NDOR1 NEDD4 NEDD4L NEK1 NEK11 NEMF NEURL3 NFATC2 NFKBIB NFX1 NIPSNAP3A NLGN4X NLK NLRP4 NOMO2 NOMO3 NOTCH2 NPEPL1 NPIPA3 NPIPA8 NPRL3 NR1D1 NSG1 NSUN3 NT5DC2 NUAK1 NUDT11 NUF2 NUP210 NUP214 NUP85 OAS3 OCLN OGFRL1 OLFML1 OPTN OR3A2 OR8B8 ORAI2 OSBPL1A OTUD4 OTUD7B OVOL2 P2RX6 P2RY6 P3H2 PAAF1 PAK6 PALM2AKAP2 PAM PAPPA2 PAQR3 PARD3B PARD6B PARM1 PARP8 PARP9 PATJ PATZ1 PAX9 PCCB PCDH11X PCDHA1 PCDHA12 PCDHA6 PCDHAC1 PCDHGA10 PCGF3 PCGF5 PCNT PCNX4 PCSK5 PCSK6 PDE12 PDE4D PDE4DIP PDGFRB PDK3 PDLIM1 PDZD2 PEAK1 PER3 PGCKA1 PGGT1B PHACTR1 PHF2 PHLDA1 PIGA PIGG PIGK PIGM PIGN PIP4K2A PIP5K1B PIWIL4 PKP2 PLAC8 PLBD2 PLCD3 PLD1 PLEKHG3 PLEKHG4B PLEKHM2 PLXNA2 PNPLA3 PNPLA6 POC5 POGZ POLA1 POLR1E POLR1H POMT1 PON2 POU3F2 POU4F1 PPIH PPIL3 PPIP5K2 PPM1A PPP1R10 PPP1R12B PPP1R14A PPP1R3D PPP2R5C PRAMEF27 PRAMEF9 PRKAR2A PRKG1 PRLR PROZ PRR15 PRRG4 PRSS12 PRSS22 PSTPIP2 PTBP3 PTCD2 PTGES PTK2 PTPRB PTPRK PXDN QTMAN RAB11FIP3 RAB39A RAB3IP RAB40A RABGAP1 RABL3 RACGAP1 RALBP1 RAP2B RASAL2 RASGEF1B RASGRF1 RB1 RBBP8 RBM18 RC3H2 RCAN1 RESF1 RGL3 RHOV RHPN2 RIC1 RIGI RIMOC1 RIN2 RIPOR3 RLN2 RND3 RNF144B RNF20 RNF217 RNF5 ROCK2 ROR1 ROR2 RPA3 RPL15 RPS27A RTEL1 RTKN2 RTL6 RTN3 RUSC2 RYBP RYR3 SAMD15 SAMD4A SAMD9 SASH1 SBNO2 SCARA3 SCO1 SDAD1 SDK1 SDSL SEC11A SEC14L4 SEC23B SEMA3D SEMA6A SEPTIN8 SETMAR SETX SGK3 SGPL1 SH3D19 SH3PXD2B SH3RF1 SHANK2 SHARPIN SHISA9 SHOC1 SHROOM2 SHROOM3 SIN3A SLC11A2 SLC13A3 SLC15A3 SLC17A5 SLC18B1 SLC1A1 SLC1A5 SLC22A11 SLC25A19 SLC25A34 SLC2A13 SLC33A1 SLC35A2 SLC35D1 SLC35G2 SLC36A1 SLC38A4 SLC39A6 SLC41A2 SLC44A1 SLC44A3 SLC66A1 SLC7A11 SLC7A4 SLC7A6 SLCO4C1 SLF1 SLFN5 SMARCA2 SMOC2 SMU1 SNAPC2 SNAPC3 SNAPC4 SNX2 SORBS1 SPAG7 SPATA17 SPATS2L SPC24 SPECC1 SPEG SPRY1 SPTAN1 SPTLC2 SPTLC3 SRGAP1 SRP54 SSH2 ST14 ST3GAL2 ST3GAL6 ST7L STAT5B STAU2 STEEP1 STIM2 STON2 STPG1 STRA6 SUDS3 SUSD1 SVIL SYNE1 SYNE2 SYNE3 SYNJ1 SYNJ2 SYPL1 SYT1 TAB3 TACSTD2 TAF2 TAF4B TAFA2 TAOK3 TARBP1 TBC1D2 TBC1D23 TBC1D3G TBC1D9 TBCA TBCEL TBL1X TBXA2R TCEA3 TDRD7 TDRKH TENT4A TEX10 TEX28 TFAP2E TFCP2L1 TFRC TGFB3 TGFBR1 THADA THBS1 TIAM2 TIMD4 TJP1 TJP2 TLCD4 TLE4 TM2D3 TMC1 TMC5 TMED3 TMEFF1 TMEM106B TMEM108 TMEM125 TMEM131L TMEM132E TMEM144 TMEM170B TMEM201 TMEM216 TMEM260 TMEM40 TMEM51 TMEM79 TMEM80 TMPRSS13 TNFRSF10D TNFRSF19 TNPO2 TNRC6B TNS1 TNS3 TOM1L2 TOR1AIP1 TOR2A TP53 TP53RK TPGS2 TPM3 TRERF1 TRIM25 TRIM29 TRIM36 TRMT44 TRPC1 TRPM6 TRPV6 TSC1 TSC22D2 TSEN15 TSPAN14 TSPYL4 TTC28 TTC9 TTLL11 UBAC1 UBASH3B UBE2G2 UBE4B UNC5B UPP1 URAD USP19 USP24 USP31 USP32 USP33 USP38 USP51 USP8 UTP20 UTP25 UTRN VAPA VPS13A VPS26A VPS33B VPS41 VPS53 VSIG10 VTCN1 WASHC4 WHR1 WHRN WLS WNT4 WNT7B WRAP53 WWC3 XPO4 YBX3 YTHDF3 ZBED8 ZBTB47 ZBTB6 ZC3H12C ZC3HAV1 ZDHHC21 ZDHHC24 ZDHHC6 ZER1 ZFP37 ZFP82 ZFTA ZFX ZIM2 ZKSCAN7 ZMAT3 ZMYND8 ZNF100 ZNF134 ZNF140 ZNF148 ZNF154 ZNF20 ZNF211 ZNF214 ZNF219 ZNF222 ZNF229 ZNF236 ZNF239 ZNF256 ZNF257 ZNF263 ZNF264 ZNF267 ZNF280D ZNF283 ZNF429 ZNF43 ZNF451 ZNF462 ZNF492 ZNF500 ZNF512 ZNF536 ZNF557 ZNF597 ZNF606 ZNF609 ZNF620 ZNF621 ZNF641 ZNF682 ZNF691 ZNF713 ZNF718 ZNF738 ZNF780B ZNF79 ZNF808 ZNF829 ZNF84 ZNF891 ZNF91 ZNG1A ZSCAN16 ZSCAN9 ZXDC

Column: ADVS-9999-e77562-s001.xlsx-down_3sh_vs_3NC_m5C_RIP_seq-Unnamed_7; ADVS-13-e77562-s001.xlsx-down_3sh_vs_3NC_m5C_RIP_seq-Unnamed_7
Genes (1115): A2M AACS ABCA2 ABCA4 ABCB9 ABCC4 ABHD15 ABHD3 ABI2 ABLIM2 ABLIM3 ABT1 ACACA ACAN ACOT1 ACOT2 ACTR3B ACTR5 ADAM10 ADAM22 ADAMTSL5 ADAP2 ADAT2 ADCY3 ADGRE2 ADM2 AGA AGAP3 AGO3 AHCYL2 AJAP1 AKAP19 AKAP5 AKAP9 ALDH16A1 ALDOC ALG13 ALPK3 AMPD2 ANAPC1 ANGPT4 ANKFY1 ANKRD26 ANKRD36 ANKRD36C ANKRD9 ANTXR1 AP1S3 AP3S2 AP5S1 APBB1IP APOBEC2 APOOL ARFGEF2 ARHGAP28 ARHGAP4 ARHGAP42 ARHGEF10 ARHGEF25 ARHGEF26 ARHGEF33 ARHGEF40 ARID1B ARID5B ARL11 ARL17A ARL17B ARMC2 ARMC8 ARMH3 ARPC2 ASAP1 ASB8 ASCL2 ASMTL ASPNAT ASXL3 ATAD5 ATCAY ATF7IP2 ATG16L1 ATP2A1 ATP2C2 ATP6V1C2 ATP8B3 AVPI1 B4GALT4 B9D1 BAHCC1 BANP BCAS1 BCL2L13 BEAN1 BIN2 BIRC6 BMP4 BMPR2 BOLA1 BORCS5 BRAT1 BST2 C14orf39 C18orf54 C19orf67 C1QTNF6 C1orf21 C1orf210 C20orf96 C21orf91 C2orf72 C9orf152 CA2 CAGE1 CAMK1D CAMK2G CAMKK2 CANT1 CAPG CARD14 CARHSP1 CASKIN1 CASQ1 CAT CBLB CC2D2A CCDC144A CCDC178 CCDC25 CCDC8 CCDC85C CCDC86 CCDC88A CCDC90B CCKBR CCN2 CCNG2 CCNP CCNT2 CCR1 CCR7 CD207 CD37 CD59 CD99L2 CDC16 CDC42BPA CDC42EP4 CDCP1 CDH23 CDH24 CDH5 CDK19 CDKAL1 CDKL5 CEBPZOS CENPA CEP131 CEP192 CES1 CFAP53 CFAP74 CFLAR CGA CGB1 CGB2 CGB3 CGB5 CGB7 CGB8 CHCHD6 CHD3 CHD9 CHRNG CHST12 CILK1 CIROP CKMT1A CKMT1B CLEC11A CLEC18A CLEC4F CLEC7A CLN8 CLPX CLU CNFN CNNM2 CNNM3 CNOT4 CNST CNTN4 COA1 COBL COG2 COG5 COG7 COL6A1 COL6A2 COL7A1 COLEC11 COQ10A COX7B2 CPED1 CPLX1 CPM CPNE2 CPZ CRAT CRIP2 CRISPLD2 CRLF1 CRTAP CRTC2 CRYBA2 CSAG1 CSNK1G1 CT47A1 CT47A4 CTC1 CTH CTIF CTSK CTU2 CUL4B CUL7 CUTC CYP11A1 CYP26B1 CYP2C9 CYP2F1 CYP3A5 CYP51A1 DBNL DCTN5 DCUN1D1 DDHD2 DDIAS DDX19B DDX3Y DDX51 DDX52 DDX59 DEF6 DEF8 DELE1 DENND3 DENND4A DERL1 DERL2 DGKE DIMT1 DIO2 DIP2A DIP2B DIPK1C DLK2 DLX5 DMPK DNAAF2 DNAAF5 DNAH1 DNAH10 DNAJB1 DNAJC2 DNASE1L2 DNMT3L DOCK5 DOCK9 DOK4 DPPA3 DPYSL5 DRAM2 DTX2 DYNC1H1 DYNC1I1 EBPL ECM2 EDNRB EEF1A1 EEF1A2 EEF2K EFCAB13 EFNA4 EGFL7 EIF1AY EIF4E EIF4E1B EIF4EBP1 ELAVL2 ELL3 ELMO1 ELP2 ELP4 EML4 EMP3 ENDOU ENTPD1 ENY2 EPG5 EPHB3 EPN2 EPS15L1 ERBB2 ERBB3 ERVW-1 ESD ESRP1 ETV4 ETV7 EVI5L EXOSC4 EXOSC5 F2R FAABTP FABP7 FAM117B FAM161A FAM163A FAM193A FAM86B1 FAM86B2 FANCA FARP2 FBRSL1 FBXL8 FBXO24 FBXO3 FBXO31 FBXO32 FBXO38 FBXO9 FCHSD1 FCHSD2 FER1L5 FERMT2 FERMT3 FES FGD1 FGD6 FGF11 FGFR3 FGFRL1 FGGY FHL1 FKBP1B FLNC FLT4 FMNL1 FNDC3B FOSL2 FOXC1 FOXG1 FOXJ3 FOXRED2 FRMD4A FUNDC2 FUT2 FYB1 GABBR1 GABRE GAS2L1 GBP2 GCFC2 GCM1 GCNA GCNT7 GDAP2 GDF11 GEMIN5 GINS4 GJA5 GLB1L2 GNA12 GNAI1 GNAS GOLGA8B GOLT1B GPAM GPD1L GPR155 GPR157 GPR158 GPR32 GPR68 GPR78 GPRIN1 GPSM1 GPX3 GRAMD1C GRAMD2B GRIP1 GRK3 GRM4 GSDMD GSTA4 GTPBP4 HBG2 HDAC4 HDHD2 HDLBP HEATR4 HEBP2 HEPH HES1 HES7 HEXD HEY1 HEYL HIP1 HIPK3 HLA-G HMGN5 HMOX1 HNMT HOXC6 HOXC9 HPR HSD3B1 HSPA2 HTRA4 IAPP ICA1L ICAM5 IFI27L1 IFI30 IFNAR2 IFT56 IGSF8 IGSF9B IL10RB IL1RAP IMPACT IMPDH1 INF2 INPP4A INPP5A INPP5B INSIG1 INSL4 INTS12 INTS6 IPO9 IQANK1 IRX3 IST1 ITGBL1 ITPK1 ITPR2 ITPR3 JAK2 KARS1 KATNAL2 KATNBL1 KCNA7 KCNAB1 KCNC4 KCNE3 KCNK5 KCNMB2 KDM5D KDM7A KHK KIAA0930 KIAA1671 KIF1B KIF21B KIF26A KIFC3 KLC1 KLHL28 KLHL30 KLK2 KLK8 KNTC1 KREMEN2 L1TD1 L2HGDH L3MBTL1 LAMB3 LARP4 LCLAT1 LCNL1 LDHD LDLR LETM2 LGALS1 LHX6 LIFR LIMCH1 LIPG LNPK LPCAT1 LRRC32 LRRC61 LRRC69 LRRTM4 LSM5 LTB4R LY6K LYPD3 LZTS3 MAB21L3 MAGEA11 MAGEA12 MAGEA4 MAGEA6 MAGEB16 MAGEB2 MAGED1 MAGIX MAMDC2 MAN1A2 MAN2B2 MANBAL MAOA MAP2K3 MAP2K6 MAP3K13 MAP3K8 MAP3K9 MAP4K2 MAP4K4 MAP7D3 MAP9 MAPK11 MAPK4 MARCHF5 MAST3 MAST4 MASTL MBP MCF2L MDN1 MED12L MED26 MEI1 MET METRN METTL22 METTL2B METTL8 MGAT5B MGST1 MMAA MMACHC MMP15 MMP2 MMP24 MPRIP MRE11 MROH1 MRPL11 MRPL42 MSL1 MTBP MTHFD2 MTHFSD MTNAP1 MTR MUC16 MUC3A MUC4 MXRA7 MYCBP2 MYH3 MYL9 MYLIP MYLK MYO18B MYO1B MYO1E MYO1F NAA30 NABP1 NAF1 NAGK NARS2 NAV2 NBEAL1 NBEAL2 NBPF1 NBPF10 NBPF11 NBPF14 NBPF15 NBPF19 NBPF20 NBPF26 NBPF9 NCAPG2 NCCRP1 NCF2 NCKAP1 NDRG1 NDUFA3 NDUFAF6 NDUFS6 NEB NEBL NEIL2 NEK5 NEK8 NEMP2 NFATC1 NFE2L2 NFIA NINL NKD1 NLGN2 NLRP7 NMD3 NMNAT2 NOAZFP NOL4L NOPCHAP1 NOTCH2NLA NPIPA5 NPR1 NQO2 NR4A1 NRBP1 NRN1 NSL1 NSMF NSUN2 NSUN6 NSUN7 NT5DC3 NTAQ1 NUCB2 NUP93 NUP98 NUTM2A NXPH3 NXPH4 OBSCN OCLN OLA1 OPHN1 OPN1SW OPRL1 OR51I1 OR51I2 OR52D1 OR7C1 OR8B2 OSGEPL1 OSR2 OTULINL OTX2 P3H1 PACC1 PAFAH1B2 PALLD PALM3 PAPLN PAPOLG PAPSS1 PAQR6 PARN PAX8 PCCA PCK2 PCOLCE PCSK5 PDE7A PDPN PEX2 PEX6 PFKFB2 PFKFB4 PGAP3 PGC PGF PGGHG PGM2L1 PGPEP1L PHAF1 PHF7 PHKA1 PHKB PHKG2 PHLDA2 PHLDB2 PHLPP1 PHOSPHO2 PI15 PIANP PIAS2 PIK3C2B PIK3C2G PIK3CB PIKFYVE PITPNM2 PITX2 PKD1L2 PKDREJ PKIB PLA2G6 PLAUR PLCB2 PLCB3 PLCG2 PLCXD1 PLEKHA4 PLEKHA6 PLEKHG2 PLEKHG5 PLIN5 PLOD1 PLP1 PLPP5 PLPPR2 PLTP PLXDC2 PLXND1 PML PMS1 POFUT2 POLR1A POLR1B POMK POTEG POTEH POTEM PPARG PPFIA3 PPFIA4 PPIG PPIL6 PPIP5K2 PPM1N PRAME PRDM5 PRIMA1 PRKAB1 PRR9 PRSS21 PSKH1 PSPH PTEN PTK2B PTK6 PTP4A2 PTPN4 PTPRE PURA PVR PXK PXMP2 PYCR1 PYGB QKI QSER1 QSOX1 RAB11FIP5 RAB29 RAB38 RAB3A RAB3B RAB3D RAB3GAP1 RAB43 RAB8A RABGAP1L RABGEF1 RAD54B RALA RASA4 RASA4B RASGEF1C RASGRP1 RASL11B RBFOX2 RBM33 RBMY1A1 RBMY1B RBMY1D RBMY1E RBMY1F RBMY1J RBPMS2 RCOR2 RDH10 RDH11 REEP6 RERE RGPD4 RHOQ RICTOR RIDA RNASEL RND2 RNF157 RNF170 RNF207 RNF213 RPAP2 RPF1 RPL13 RPS4Y1 RPS6KA5 RRAS RTN4RL1 RUBCN RYR1 RYR3 SACS SALL2 SAMD5 SAR1A SAT2 SBF1 SCML4 SDC1 SEC22C SEC24A SELENOI SEMA3A SEMA4F SEMA5A SEMA6C SEPHS2 SERAC1 SERF1B SERINC2 SERPINB6 SETBP1 SETD4 SEZ6L2 SFXN2 SFXN3 SGCB SGK1 SH2D4A SH2D7 SH3BGRL SH3TC1 SH3YL1 SHANK2 SHISA9 SIDT2 SIK1 SIPA1L2 SKIDA1 SLC12A2 SLC12A3 SLC13A4 SLC16A3 SLC1A6 SLC22A17 SLC23A1 SLC26A11 SLC27A1 SLC35E4 SLC35F2 SLC38A6 SLC39A14 SLC41A1 SLC44A5 SLC4A3 SLC6A16 SLC6A19 SLC7A1 SLC7A2 SLC7A7 SLC8A1 SLCO1A2 SLCO4A1 SLF1 SMAD2 SMAD4 SMAD6 SMARCA1 SMARCAL1 SMARCD3 SMIM14 SNAI1 SNAPC1 SNED1 SNTA1 SNX10 SOAT1 SORD SORL1 SP4 SPACA6 SPAG1 SPARC SPATA13 SPATA7 SPEG SPMIP9 SPOP SREBF1 SRFBP1 SRGAP2B SSC4D SSU72 ST3GAL1 ST3GAL3 ST6GALNAC4 ST6GALNAC6 ST7 ST8SIA1 STAG2 STAM STAM2 STAMBP STAT1 STEAP1 STKLD1 STMN3 STOX2 STRIP2 STX12 STX1A STXBP4 SUFU SUGP1 SUGT1 SVIP SYDE1 SYNE1 SYT2 SYT5 SYT7 SYTL5 TACR3 TAF1A TAF1B TAF2 TAF4B TANK TAPT1 TBC1D16 TBC1D22B TBC1D24 TBC1D3 TBCEL TBX19 TCAF1 TCAF2 TCF7L2 TCP11L1 TCTN2 TDRKH TEAD2 TENM1 TERT TESMIN TET3 TEX19 TFPI TGFB1 THNSL1 THRA THSD7A TIMM22 TKTL1 TLCD2 TLE2 TLK2 TLN2 TM2D1 TMC3 TMC6 TMED7 TMEM106B TMEM130 TMEM154 TMEM168 TMEM179 TMEM184B TMEM31 TMEM44 TMEM67 TMSB4Y TNC TNFAIP2 TNFAIP3 TNFRSF1B TNK1 TNKS TNNT1 TNS3 TP53INP2 TP53RK TP53TG3B TP53TG3C TP53TG3E TP53TG3F TPM2 TPRA1 TRAPPC12 TREM1 TREML2 TRIL TRIM44 TRIM7 TRIM74 TRIM9 TRMT2B TRPM4 TSGA13 TSKS TSPAN11 TSPAN12 TSPAN18 TTBK2 TTC27 TTC39A TTC39C TTC7A TTC7B TTLL5 TTN TUB TUBA3D TULP1 TUSC3 TXNIP TYRO3 UBA6 UBE2V2 UBIAD1 UBR4 UEVLD UFL1 UQCC5 URB1 USP25 USP34 USP37 USP40 USP45 USP46 USP47 USP6NL USP8 USP9Y UTP15 UTP23 UTY VAMP1 VIP VMP1 VPS13B VPS37B VSIR VTN VWA1 VWDE WASHC5 WDFY3 WDR7 WIPF1 WIPI2 WNK1 WNK2 WRN WWOX XAGE3 XDH XKR9 XPO4 XYLB YBX2 YPEL1 YPEL2 ZBTB21 ZBTB25 ZBTB37 ZBTB49 ZCCHC2 ZCCHC24 ZDBF2 ZDHHC14 ZFP36L2 ZFP41 ZGRF1 ZKSCAN3 ZNF148 ZNF24 ZNF280A ZNF280D ZNF319 ZNF341 ZNF362 ZNF397 ZNF430 ZNF438 ZNF496 ZNF507 ZNF517 ZNF546 ZNF562 ZNF606 ZNF608 ZNF623 ZNF675 ZNF7 ZNF709 ZNF727 ZNF747 ZNF766 ZNF778 ZNF789 ZNF823 ZNF891 ZNF99 ZRANB3 ZSCAN20 ZXDB ZZEF1

Column: ADVS-9999-e77562-s001.xlsx-up_shNSUN2_vs_sh_NC_RNA_seq-Gene_id; ADVS-13-e77562-s001.xlsx-up_shNSUN2_vs_sh_NC_RNA_seq-Gene_id
Genes (423): ABCA1 ABHD8 ABLIM1 ACOXL ACSS3 ACTG2 ACTRT3 ADAMTS17 ADAT3 ADGRL3 ADORA2B AHR AIFM2 AK5 ALX1 ANGPT2 ANGPTL2 ANKH ANKRD2 ANO2 ANXA3 ANXA8 ANXA8L1 ANXA9 APOL1 ARHGAP22 ARHGAP40 ARL2BP ARL6IP4 ARMS2 ASRGL1 AUTS2 BARX2 BATF3 BCL7A BDKRB1 BDKRB2 BEST3 BOK BTN2A1 BTN3A1 BTN3A2 BTN3A3 C1GALT1C1L C1orf53 C5 C5orf63 C6orf132 C8G CA8 CABYR CACNA1D CADM1 CARD16 CASP1 CATSPERT CAVIN1 CCDC149 CCDC60 CCDC89 CCNO CD163L1 CDH2 CDX2 CEL CELF2 CENPS CERK CERS4 CHAC1 CIMAP1B CLDN1 CMTM7 COL17A1 COL1A2 COL2A1 COL9A2 COLGALT2 CORIN CPAMD8 CPLX2 CPQ CREB3L3 CSF1R CSMD1 CSTA CT45A2 CTHRC1 CTNNA3 CTSF CTSS CXCL16 CXCL2 CXorf49 CYP1A1 CYP27A1 CYP2U1 DACH1 DCTN3 DDAH1 DLG2 DMKN DMTN DNAAF11 DNAH8 DNAI3 DPP4 DTX1 DTX3L DZIP1 EBI3 EDIL3 EFHD1 EHHADH ELAPOR1 EMP2 EPHA2 EPHB6 ERAP2 ESYT3 EYA4 FAHD2B FAM110C FAM111A FAM111B FAM53A FBLN5 FBXL7 FBXO16 FBXO17 FLRT3 FRMD4B FSTL5 FZD2 GABBR2 GABRP GALR2 GBP3 GCNT2 GDF3 GGT5 GLI3 GMPR GNG10 GPR143 GPR156 GPR176 GPR87 GPRC5A GSTO1 H1-3 H2BC11 H2BC12 H2BC17 H4C15 H4C8 H4C9 HAND1 HCAR2 HENMT1 HEXIM2 HLA-DRB1 HLTF HOXB3 HOXB4 HOXB7 HPDL HRCT1 HSPA6 HTR1D IAH1 ICA1 IFI35 IFIH1 IFIT2 IFIT3 IFITM3 IFNE IKBKE IL15 IL15RA IL20RA IL27RA IL32 IL36RN INPP1 IP6K3 IRF1 ITGA11 ITGA2 ITGB8 ITM2A ITPKB ITPR3 IVD IZUMO1R JUN KCNE4 KCNMB4 KIAA0040 KRABD1 KRT17 L1CAM LARGE2 LDHA LGALS3BP LGALS9 LRP1B LRRN4 MAB21L4 MANSC1 MAP10 MAP3K13 MATN4 MBOAT1 MCF2 MCOLN3 MDGA2 MESP2 MFSD2A MORN4 MPP1 MPZL2 MSRB3 MT2A MYL11 MYPN NANOS1 NAP1L3 NBPF4 NEURL3 NIBAN1 NIPAL2 NLGN4X NLRP2 NNMT NPL NPNT NPPB NRN1L NSG1 NT5DC2 NTNG1 OAS1 OAS3 ODAM OLFML1 OR2B6 P2RY2 P3H2 P4HTM PARD6A PARP9 PATL2 PCDH11X PDGFRB PDK2 PDZRN3 PER3 PHACTR1 PIERCE2 PIP5K1B PLA2G3 PLAAT4 PLAC8 PLAC8L1 PLAC9 PLAU PLD5 PLEKHG4B PNPLA3 PPP1R14A PPP1R3G PRKAA2 PRLR PRR15 PRSS51 PRTFDC1 PSMB10 PTAFR PTGES PTPN13 PTPRZ1 RAB44 RALBP1 RASAL1 RASGEF1B RCBTB2 REPS2 RGL2 RHBDD1 RHOV RIGI RIPOR1 RLN2 RND3 RNF144B RNF152 RNF17 RNF182 RNF222 RNF5 ROR1 RUBCNL RYR2 S100A13 SAMD9 SCAMP3 SCARA3 SCD5 SEC14L4 SHFL SHISA2 SIRPB1 SLC15A3 SLC16A13 SLC17A4 SLC18B1 SLC25A20 SLC25A22 SLC26A8 SLC2A6 SLC45A3 SLC5A1 SLC6A11 SLC7A4 SLC9B2 SLCO4C1 SLCO6A1 SLFN5 SMIM22 SMIM9 SMKR1 SNAI2 SOCS1 SORBS1 SPAG8 SPATA17 SPATA6L SPATC1L SPSB4 SPTSSB SRGAP3 SSPN ST14 STEAP2 STK39 STON2 SULT2A1 SUSD2 SYNPO2L TACSTD2 TAPBPL TAS1R3 TAX1BP3 TBC1D3E TBC1D3H TCEA3 TCEAL7 TCN2 TDRD7 TECTA TGFBI THBS1 THSD1 TIPE3 TLR3 TMEM108 TMEM132E TMEM207 TMEM216 TMEM229B TMEM232 TMEM240 TMEM25 TMEM51 TMIGD2 TMPRSS3 TNFRSF10D TNFRSF19 TNFSF13B TNS1 TP53AIP1 TRAF5 TREM2 TRIM25 TRIM29 TRIM61 TRIM74 TRIML1 TRPM6 TRPV6 TSHR TTLL7 TUBA8 TXNDC2 TYMP UBA7 UBE2L5 UBE2QL1 UPK2 URAD VNN2 VTCN1 WNT7B WSCD1 XIRP1 ZNF222 ZNF229 ZNF239 ZNF257 ZNF285 ZNF30 ZNF35 ZNF404 ZNF462 ZNF469 ZNF485 ZNF564 ZNF620 ZNF621 ZNF691 ZNF780B
